Paper: PMC5627288
Gene lists read by software from the paper's tables and supplementary files (Rummagene). Names were converted to human gene symbols, whatever the organism studied; row order is not kept.

Column: 41598_2017_12858_MOESM2_ESM.xlsx-Pairwise_comparison-retina-Gene_Symbol
Caption: multiple peptides at an initial protein FDR of less than 1% (see Supplementary data **S1**)  Supplementary Dataset S1
Genes (333): GNPAT MT-CO2 ANG PDE3A HLA-DRB1 SULT1A1 ARL6IP4 C1S ATP5F1C CFHR2 HNRNPM POFUT2 SELENOK GC NF1 GPNMB KNG1 MGMT SPON1 C4A COXFA4L2 OPN1SW NNT PPP1R12B SDC2 COL14A1 HPR CLSTN1 SPP1 B2M SCGB2A1 NDUFA12 MYOF HMGCS2 INA FLNC SMAD9 SAA4 MYH11 ASRGL1 LPP PLA2G4B APOE AMACR PTPN6 SHFL PIP4P1 SLC37A4 XIRP1 CBX8 MFAP4 OPTC C1RL GPR143 PRCD KGD4 TFB1M FCHO2 CD200 COL10A1 UQCR10 SYNPR SIGMAR1 BANF1 GYPA SPARCL1 MYO1D VDAC1 PPP1R12A TTR RTBDN FCN3 RP1L1 NDUFB8 PTRHD1 HPX FABP4 C7 ACACA A2M HEG1 CDK2AP1 PSMB8 LCP1 ELANE PSME2 HIF1AN SCG2 APOC1 CRYM NEFH NEFL UQCRQ TPSB2 CBX1 NECTIN1 SYNPO2 EFEMP1 CA2 APOOL EHD3 SDCBP CD14 SERPINC1 FAHD2A DKK3 MAP4 SLC27A6 SLC25A11 FCGBP HECTD4 ZSWIM9 LTF CHI3L1 PM20D2 TWF1 CORO7 MYH10 NUDT15 CRMP1 PLGRKT SPTAN1 VDAC2 APOM TPP2 HBD LYZ GSTM3 YPEL5 AGRN APOA4 APOA1 THOC3 TYMP CPLX4 GLUL RNASE4 ZNF648 SLC25A3 COL8A1 SLC24A1 PCSK1N GSTT2 C8G NDUFB5 CLU GPATCH11 TXNDC5 MICOS13 C1QTNF5 IMPG2 HTRA1 LIPA C8B CST3 CDKN2C APOC3 DCN TIMP3 LAGE3 LRG1 F3 HLA-A CNGB1 JAG1 APOB S100A10 F12 KRT5 NDUFB7 APOL1 NAPRT CAT NDUFC2 SPCS1 NDUFV3 ZNF346 UROS NUDCD3 ATP5MC1 BPHL APCS PLA2G2A TMEM119 SQOR CHADL TUBA1C SDHAF2 AGK PRUNE1 C6 ITPA MAOA TCF25 APOH CP MRPL50 FGF2 PLP2 NDUFS4 TGM2 MOG VIT SLC25A13 UROD ENPP2 COX7A2L CAVIN2 MBP ARHGEF12 DAAM1 SLC25A5 GCDH ATG4B RDH12 RBPJ RHO H2AZ1 A1BG CNGA1 CLN6 VTN GAR1 ASPA C1R ITIH3 PSAP AMBP CTBS LDB3 ANXA13 EFHD1 RENBP STARD10 HBB VPS52 POGLUT2 NGFR TIMP1 NACAD TPBG PTGDS ATP2A1 HAPLN1 CFI CFHR3 HLA-B PAM16 C8A TMEM230 UQCRC2 C1QC TOMM40L IMMT C3 ANXA2 RAC3 RDH13 HSD17B2 TOMM6 ABCC4 RGS9BP TERF2 YOD1 NDUFB3 SLC17A5 NDUFA13 FHL1 H1-0 TF RPL14 HBG1 SNX31 ATP5PB MRPL3 C1QB NDUFA7 COXFA4 MB GJA1 TYRP1 GAPDH NDUFA9 C6orf136 SERPINF1 AHNAK ADIPOQ CLIC1 NDUFS2 TXNRD2 CHCHD3 ANPEP C9 ITPR1 CORO1A HCK SAMD7 MPRIP ATP2A2 NDUFB11 MOXD1 CXCL12 HBE1 JCHAIN CAV1 SAA1 STAB1 PLOD2 C4BPA RGS9 MLPH APLP2 LCLAT1 UQCRC1 ISG15 ANXA1 FOXRED1 COX7B ARPP19 NEFM HBA1 ICAM1 BAZ1B PSMG4 L1CAM BPGM ZMYM4 SRSF9 OPN1LW PCP4 PSME1 C5 AKR1C2

Column: 41598_2017_12858_MOESM3_ESM.xlsx-Pairwise_comparison-Vitreous-Gene_Symbol
Caption: FDR of less than 1% (see Supplementary data S1 for retina and Supplementary data **S2**)  Supplementary Dataset S2
Genes (1087): SOD1 HMG20A CHCHD6 TCEAL3 CKM OSTF1 ATOX1 NAE1 GJA1 CBR3 CPB2 IGFALS IDH3B TP53I3 SYT1 ECM1 FAM171A2 SNX12 REEP6 BCHE ADIRF PDHX SELL F3 AKT2 FBN1 BSG POR ERH OLFML1 RPRD2 TSPAN4 PGAM1 FABP5 THSD4 PCYT1B PSMB8 KIF3A RNPS1 KLKB1 WFIKKN2 ATP5MC2 NTM CTH FYTTD1 INA DES HNRNPUL1 SYNM PON1 CBX3 HOPX URM1 NEFL RBP1 GMPPB NOL4 C8B TERF2 RBM39 COL11A1 UBE2L3 HNRNPU DPP6 SAG TUBB3 PLCB1 CRYGC PRODH MRPL50 SHMT2 MTCH1 MT-CO2 MAPK8IP3 ADD2 GUCY2D APCS HINT1 PGK2 HDDC2 PCNP TNR CPNE6 RGS9BP DGKE ESPN FDPS MGLL H1-10 ACOT7 INPP1 HNRNPF GPRIN1 SORCS2 PPIL4 CXCL14 YKT6 NUP37 MDH1 GSTM5 PMVK TUBA4A GPM6B GFAP PARK7 RNF170 CEND1 STIM1 COXFA4L2 FHL1 CRIP2 APOA4 ANK2 NAGK PKIA ACP2 ERBIN BBS2 MYOF BROX HKDC1 TMEM38B RAB6B ZC2HC1A ACYP2 PODXL RPS6KA2 RDH12 C8A P3H1 DSP PDK1 SRSF9 SNTA1 MIMS1 LUC7L3 PCBP3 ADARB1 HOGA1 PREPL CD99L2 SERPINF2 DBN1 SYNPR RPL7 P4HB GSTM3 TFPI2 MTPN TBL1XR1 CNN2 MAP2 MINDY3 ERLIN1 FPGT PPP1R12B SFXN3 CRYBB3 CP FLNB RCN2 HK1 SFXN1 DSTN GLRX CDC73 LAMB2 HOOK1 PRXL2A MBOAT7 AIDA CYP1B1 MAGT1 SLC44A2 CROCC CRYBB1 H1-2 CNPY4 C3 COX4I1 PGK1 LUC7L2 LAP3 CNRIP1 GUK1 MCAM FABP4 EPB41L2 IMPG1 NT5C A2M ALCAM RBM3 NDUFV3 WRNIP1 RBP4 GNG7 ARF3 CSTB UBE2I HMGCS2 PRPF19 ABCA4 H2BC12 GAPDH SLC12A5 ANO10 MAP1LC3A ATP1B3 COL18A1 SNRNP70 PSMF1 ACAT1 RAD21 CFI ATP2B1 ERMN NCAM2 NEFH DEK COLEC12 CFL1 FBXW11 SERPING1 LSP1 FLNC ENO2 AIPL1 TPPP GSTT1 TNS3 ATL1 FABP7 CNDP1 GALK1 ERAP2 HLA-DRB5 EHHADH HK2 PGM5 SHBG BCLAF1 TCEAL5 PCP4 DKK3 C1QTNF3 CLIC5 PTPRC FN3K SAA4 FOLR1 CD163 CLTA MRPL13 FSD1 NPEPPS ENO3 CADM4 CLTB ATP6V1C2 DCXR EXOC7 CD44 SLC1A3 GNB3 AASDHPPT GSDME MCEE GMFG LGALS3BP SUMO2 SEC14L3 CRYGD PLCB4 JUP DPY19L1 SERPINA4 IRGQ COL1A1 GLUD1 DSG2 OGDHL PMM2 S100A8 FKBP1A NAPB FUS SAMD11 EPB41L1 AIF1L COX6C CBX1 RABEP1 RDH10 RAB34 HDHD2 DLG4 PCYT2 MYH9 JAM3 SLC43A1 AKAP9 IGF1R TYRP1 AGA AHSG PTPRD FKBP8 PIGS PPP1R9B SNAP25 SLC4A7 PHC2 CMPK1 PTMA TUBB4B TMED7 ARF6 CNNM3 H2AX AQP1 CBX5 RBBP4 BOLA2 SLC13A3 DCN PSPH PEBP4 SNRPD3 SNCA CTBP2 STT3A F12 LAMA5 SLC25A1 ANXA4 SLC6A13 RCVRN PPP1R2 CLEC3B GATM AGFG1 ACOX2 CD74 ACSL4 RMDN2 MAVS MACF1 NIT2 CNMD VAT1 TNS1 RPL15 TM9SF4 ACOT2 ALDH1A2 TPMT TGM2 EIF4EBP2 PITHD1 PCP4L1 CELSR2 PSMB10 PLTP ARL6IP5 GRIPAP1 KIF3C CYRIB HMOX2 NT5E WBP2 HAAO PNPLA6 GNGT1 RTN3 UBA2 ATP6V0A1 PDXP EMILIN1 CPLX1 PPARG ATP2B4 PRPH2 TAGLN EPHB2 NTMT1 ENPP2 SLC27A2 RALA ANXA7 CD47 RAPH1 GBE1 BASP1 SERPINB6 GNG2 C1RL ACSS1 ZNF512 PITPNA ACSL3 LDAH GHITM S100A9 PLA2G2A RGN TMEM109 ITPK1 QPRT CRYBA2 MB CNP MYO1C MAT1A HMGA1 GNB5 ATP1A3 PRKCSH APOA2 GSS PLPP3 EFNB2 AZGP1 VKORC1 ANXA11 SNRPA AMBP NEDD8-MDP1 TBCA RHO C1QC SLMAP MRPL28 PDXK SLC6A11 BAG2 GNAO1 NCOA5 ANXA6 STRBP GLRX3 NUBPL TMOD2 TAGLN3 MGST1 GALE RSU1 TULP1 CARHSP1 DSC2 SERPINA5 CFHR2 MSI1 BCAN C4A AFM SMARCE1 APOL2 AKR1B1 GPNMB DST PGM1 NSF EIF4H NTRK2 MPZ ARL3 IQSEC1 LGALS3 MAP7 OSBPL1A S100B NPTN GUSB NEGR1 DUSP3 ENAH GK DDR1 VAMP2 SV2B MYO1D HSPB1 PRKCB ATP2B2 IDH3A MPP4 CANX ITIH3 GNB1 LRFN2 LTA4H PDCL3 RBPMS UBA3 IARS1 NIBAN1 AGRN NCAN RUVBL1 TUBB2B PUDP STEAP4 SAMM50 DNAJA2 PEX14 TSPO RAN C5 OTUB1 CPVL NAA25 BMI1 DMD ITGA3 PYGM PRKCA CERT1 FKBP3 KNG1 RAP1GDS1 MT-ATP6 DYNC1I2 RPL13A RPS27A TMX4 PALM SRSF7 TF FBXO22 AOC2 MGARP BPGM SCN7A APOC2 SLC2A3 SNRPB MAPK1IP1L ARMCX2 PCMT1 EFTUD2 APRT PMEL DLAT FCGRT IMPG2 TNS2 CLVS2 GNAT1 MT3 GLS MX1 PLD1 TDRD7 ENSA ATP1A2 CHLSN MRPL39 PGLYRP2 GBA2 MRPS23 BPNT1 PEBP1 PBXIP1 ITIH1 CLGN FERMT2 MAOB CDK5RAP3 GNG13 SNX3 HRG IMPDH1 VSX2 PPP1R12A NUDCD2 CYRIA ITPR2 TMOD1 ME3 C1R CFB EEF2 AIF1 PPFIA1 PHKB PKP4 WDR7 AK1 CCDC134 VIM PGAP1 GGCT CHERP UROS MYO7A ALDH5A1 SLC25A22 S100A4 LIMS1 COTL1 FN3KRP MPP7 LMBRD1 NCAM1 ADK CYP51A1 ATG4B LPGAT1 RTN1 TRA2A APOC3 STT3B MTCL3 HNRNPC ALDH3A1 GRP TPRG1L GMFB GNAQ CADM2 ORM1 LMNA HBG1 GDAP1 SGCE MYLK ROM1 TXNDC17 F2 MYEF2 SNCG PEA15 GSTM2 L1CAM YBX3 FCGBP LSAMP COASY ADI1 DYNC1LI1 SH3PXD2B ADSS2 NES MNDA CXADR SLC4A4 CACYBP C18orf32 SGCD ITIH2 CRYBB2 SYNGR1 CPA3 AP3B2 SF3B3 MATR3 CALD1 MTR CFD ABAT PLA2G4C BFSP1 SLC17A7 F10 SRSF3 HLA-B HIBADH UCHL3 SERPINE3 PCYOX1L ANXA5 THNSL2 TOMM22 RALY HSD17B2 TMEM245 HPCAL4 AASS NT5DC2 LCMT1 HIBCH SPAG7 UCHL1 ICAM1 F9 HLA-DRB1 LRP1 MACROH2A1 HNRNPCL1 SERPIND1 CAPS HBD TOMM40 TM9SF2 LYZ FGG UQCC1 SDHD SCIN DCT IQGAP2 SCGB1D1 CRABP1 SEC61A1 KHDRBS2 PGM2L1 HSBP1 DBNL DHRS7B IGF2BP2 EIF5A PDC PITPNM1 CADM3 ATP6V1G2 UBA1 DNM1L MRPL20 PROC LCN2 EEF1A2 DCTN2 MAPDA NCEH1 C4B GDI1 APOA1 CTSB CALB1 FBP1 NEFM AHNAK2 YIPF5 ORAI1 TM9SF3 AOC3 SLC16A1 COL5A1 SERPINC1 C8G SORD RAB27A STX1B H3-3A LMCD1 SGIP1 OMG C2 DNAJC5 DDT PCP2 ORM2 SV2A HPX RTBDN C1S RFLNA ERLIN2 GNAZ DMXL2 C2CD2 CRMP1 SCGN RDH5 FUCA2 MYH11 KIF3B PLGRKT UBE2K NUDT4 HBA1 HP CPLX2 CRP LIN7A STRA6 DIP2C PDIA5 SAA1 GNG5 C9 SPP1 CNGB1 RDH11 ADSL GC SCAMP5 DRG2 BLVRA ZNF648 SUGP2 NCDN CACNA2D1 AAMDC NUDT2 TPM2 LTBP2 PPP1R1B MIF ABCE1 HADHB PGRMC2 CRYZ SRSF2 COL22A1 SRM H2AC4 C1QBP PDE6B NCAPG TPM1 DNAJB6 AKAP12 MMAB CRYBA4 QNG1 IGFBP4 MLF2 SERPINA6 HPF1 LGSN SNTB2 NDUFS5 PTMS HVCN1 ENOPH1 SIRPA CTNNA1 RCN1 RTN4 DNAJB12 HSPA2 SRSF1 PLIN3 CLIC4 SFPQ CRYAA ITGA2 PPP4R3A SUMO3 MECP2 UFL1 MTARC2 CYB5R1 CYBRD1 SYNPO2 ALB CD14 PARVA CLU UBE2N AKR1A1 NGFR ATP1A1 SH3BGRL2 APOC1 LRG1 PVALB NT5DC1 C6 AMPH MTARC1 HPD PHYHIPL GPM6A TALDO1 VTN SLC35F6 CRYGS GDPD1 CNN1 CBR4 EIPR1 ARFGAP1 CA14 RAB3C RLBP1 LACTB2 GDI2 HBB TIMP3 TBCB PTN FABP3 OAT TPPP3 HNRNPH3 PGAM2 SVIL ADPGK LPCAT1 UBE2E3 LUC7L MIA2 NBL1 ABCA8 TCEAL6 HNRNPM HMGCS1 RPL4 HEBP1 PSD3 PFN1 TPBG CMC4 GNG4 GSTM1 LAMC1 RBBP9 GPD1L CGREF1 SNRPE H4C1 GNAS ACHE SCARB2 BBS7 JCHAIN P4HA1 AKT3 CBR1 SRSF4 UBE2M CALB2 ATP1B1 FETUB SRSF10 LPCAT2 TMX1 SLC4A2 CPN2 CNPY3 KIAA0513 SLC27A6 SYNGR3 COX5B C2CD2L B2M UBLCP1 CADM1 SNCB TSC22D3 GNB2 SYN1 GCDH A1BG CRYAB PRKDC MXRA7 LPP PSMB9 MT-ND2 ITGA1 ATXN10 FXYD1 MGST3 CASKIN1 NLGN4X RPL8 TFCP2 ILK LETM1 SORBS1 ESYT2 CRYBA1 MAN2A2 GOLGA3 BCL2L13 SORBS3 TFRC GLO1 DNAJB4 C7 DCPH1 LRRC59 COX7A2 NUDT9 RRAGB GSTT2 TECR MSRA PRUNE2 ACSL6 WDR26 ATP2A3 ASS1 MRPL3 SNRPD2 AKAP8L STX3 GFUS SRSF11 SFN SELENBP1 ACYP1 SYP AHSA1 RAB18 SERPINA7 SIN3A PTPRZ1 TPM3 PDE6A LDHB ABCB7 GRHPR BFSP2 PLP2 SLC38A3 PLG MTURN SLC6A6 CHKB RFTN1 TMEM201 UBE2D3 IK HABP2 NUP88 PCDH1 EPHX1 ABI3BP ALDH1A1 PSMG1 FAM177A1 ESYT1 AK3 GNAI2 MAP1B HADHA CHI3L1 SNRPF MFAP2 BLVRB ARR3 CNOT7 SLC4A10 SQOR CTNNA2 RAB39B CDC42EP4 ARPP19 BCKDHB ATP6V1D CLUL1 NAPG OCLN RNH1 SPATA20 MADD GOT1 SRI GDA SLC23A2 DTNA PBLD ARRB1 RS1 GALM MYL9 OPCML MTFP1 PKP2 MRPL47 GNAI3 CZIB IDH3G PPME1 FAM241B CA1 HLA-DRA ATP1B2 EHD2 MTX2 TMPO APOH H2BC11 NUDT3 PI16 C1QB GGT7 TOMM70 COX5A SSR3 TJP2 ATP6V0D1
